Source: Rummagene, which extracts columns of genes from supplementary tables. Genes are given as human symbols even where the study used another organism, and not in the table's order.

Genes (11): ATG4A, ATG4B, ATG7, BNIP3L, FIS1, FOXO3, MIMS2, PINK1, TFEB, TMEM14C, VDAC1
Column: v1.xml-Table_1-Protein

Paper: PMC11619715
